Gene lists read by software from the paper's tables and supplementary files (Rummagene). Names were converted to human gene symbols, whatever the organism studied; row order is not kept.

Genes (36): LOX, AZGP1, LOXL2, ELOVL5, ECHDC1, FCGBP, FADS1, ECHDC3, SPP1, LPCAT1, CD209, MMP9, CES1, GYS1, LIPA, CIDEA, ME1, CCL3, SCD, FADS2, NCEH1, MMP19, CCND1, ALDOB, ALDOC, LEP, CD68, ACSL1, PLA2G7, FBP1, HSDL2, INHBB, IL10, BCAT1, MARCO, FASN
Column: pgen.1002959.s015.docx-0-Gene_symbol
Caption: selected 38 metabolism and immunity related genes that showed regulation in the present analysis (**Table S10**)  Genes selected for network analysis at baseline.(DOCX)  Click here for additional data file

Genes (22): FASN, CIDEC, FADS2, GPT, ATF3, ACSL1, CDKN2C, SLC2A4, CKB, ELOVL5, HSDL2, HADH, ECHDC3, AZGP1, CCL3, ADHFE1, GPT2, ETFDH, GYS1, GPD1L, ME1, FGF2
Column: pgen.1002959.s013.docx-0-Unnamed_0
Caption: from patients with metabolic syndrome. A metabolic syndrome signature was found for 22 genes (**Table S8**)  Differential adipose tissue gene expression according to presence and absence of metabolic syndrome in 515 obese individuals. P-value between non-metabolic syndrome and metabolic syndrome subjects as estimated using linear mixed effect model ran separately for men and women with metabolic syndrome status as fixed and centre as random effect, Tukey HSD as post-hoc test and Benjamini-Hochberg to control for multiple testing. The regression equation tested is displayed below:Y is the log2 expression value for gene i, in subject l, and centre k. The random term ε represents the random error that was assumed to be normally distributed. MS and non-MS are, respectively, subjects categorized according to the occurrence of metabolic syndrome [11], or not. The Tukey HSD was used as post-hoc test. *: Values refer to ratio of mean mRNA levels between metabolic syndrome (92 men, 114 women) and non-metabolic syndrome (88 men, 221 women) subjects at baseline (see Figure S3).(DOCX)  Click here for additional data file

Genes (39): NCEH1, ENO1, IL4R, C1QC, LIPA, PLA2G7, C1QA, LOXL2, MS4A4A, AK2, VEGFA, LEP, HK1, CCL3, FCGBP, C1QB, TSEN54, FABP4, ITGB5, CD209, MRC1, MMP19, PCK2, ANG, MMP9, E2F4, FTL, FBP1, IL10, CD68, LPCAT1, UCN, CCL2, ALOX12, CD163, C2, CSTB, NFKB2, MARCO
Column: pgen.1002959.s010.docx-0-Gene_Symbol
Caption: three genes showed variations in expression at the end of WMD compared to baseline (**Table S5**)  Genes regulated at the end of the dietary intervention. A linear mixed effect model was ran separately for men and women with weight, clinical investigation day (CID) and diet as fixed, and centre and subject as random effect. The regressions equations tested without and with weight are displayed below:Y is the log2 expression value for gene i, in subject l, and centre k. The random term ε represents the random error that was assumed to be normally distributed. The Tukey HSD was used as post-hoc test. The Benjamini-Hochberg procedure was used to control for multiple testing. Only significant genes common to men and women and weight-independent genes are shown. *: Values refer to median mRNA level fold change from 311 subjects (107 men, 204 women).(DOCX)  Click here for additional data file

Genes (46): IRF5, CARHSP1, CTSZ, MS4A7, PECR, PHYH, CYYR1, CD14, ATP8A1, HSDL2, CIDEA, CCL19, LIPA, GATM, TXNDC5, CDK2AP1, NRIP1, AP2M1, FADS1, LILRB3, FBP1, KLB, LY86, LILRA6, MARCO, CD48, EHD4, ACSL1, PCK2, EN2, MMP9, IL1RN, PCK1, MT1E, HP, ADH1C, ECHDC3, HLA-A, LOX, ALDOB, ANG, ITGB5, CCL3, SCARA5, FCER1G, CSTB
Column: pgen.1002959.s018.docx-0-Gene; pgen.1002959.s017.docx-0-Gene
Caption: associations observed at baseline remained significant when expression after LCD and WMD were considered (**Table S13**)  Significativity of SNP association with adipose tissue gene expression along the dietary program. To test the validity of the association of the SNPs significant at CID1 with gene expression along the dietary program, a linear mixed model was ran with gene expression data at CID1, CID2 and CID3 according to the regression equations displayed below. Each SNP was evaluated under a log additive model assuming a linear allele-dose effect (0 = Wild-type, 1 = heterozygote, 2 = homozygote). The regression equations were tested without then with BMI. Y is the log2 expression value for gene i, in subject l, and centre k. The random term ε represents the random error that was assumed to be normally distributed. The Benjamini-Hochberg procedure was used to control for multiple testing. CID1, CID2 and CID3 are, respectively, clinical investigation days at baseline, after the 8-week calorie restriction and after the 26-week weight maintenance diet.(DOCX)  Click here for additional data file

Genes (23): PGAM1, PDHA1, HK1, PC, ELOVL5, FADS2, FADS1, ALDOB, ACACB, LDHA, FASN, ALDOC, SCD, PFKM, PKM, ENO3, GAPDH, ENO1, PGK1, PCK1, SLC2A4, ME1, PGM1
Column: pgen.1002959.s016.docx-0-Gene_symbol
Caption: module observed at baseline (Figure S5) extended to related glycolysis and glucose metabolism genes (**Table S11**)  Lipogenic and glycolytic genes selected for network analysis during dietary intervention. Genes were selected as part of the lipogenic module observed in Figure S5 with other genes encoding proteins involved in lipogenesis or glucose metabolism.(DOCX)  Click here for additional data file

Genes (173): IDH1, MECR, LOXL1, ARF3, PHYH, TUBA1A, EIF2B1, ALDOC, SREBF1, EN2, BCKDHB, ETFDH, LAPTM5, PWP1, SIRT1, TLE5, NOMO1, IL1RN, PGAM1, CIDEC, LIPE, FN1, PKIG, CES1, AP2M1, NUP62, RNH1, DGAT2, TPI1, HSDL2, ECI1, ECHDC3, KIT, ENO3, EHD4, IRS2, CFL1, PGM1, NDUFA9, ACTR3, ECHDC1, IFI30, LDHA, CYYR1, PRKAR2B, FBP1, LOXL2, ACACB, GHR, SCD, RPN1, CD68, ARPC1A, CCND1, ACOX1, CKB, ACSL1, PCK1, GAPDH, NCEH1, TXNDC5, CDKN2C, CST3, SPTAN1, ATP8A1, BTBD7, LIPA, MAOA, SLC35H1, CERS2, AQP1, PGK1, PNPLA2, ACAD9, HK1, FTH1, DNASE2, TDRD7, SPP1, SFRP2, PECR, SCARA5, IL10, NFKB2, ADHFE1, ATOX1, SNTB2, HADH, HCAR2, MS4A7, THBS4, FSTL1, EIF4A1, FGF2, PLA2G7, GPT, POP4, NDUFB8, ALDOB, PFKFB1, GIT2, LPCAT1, LDLR, LPIN1, E2F4, SH3BGRL, WDR1, RAC1, ENO1, TCEAL8, TPST2, ME1, TPM3, GPT2, EXOC1, CCL18, COX7C, LEP, LY86, CYCS, GYS1, INHBB, UQCRC2, IGF1, C3AR1, ITGB2, FASN, PFKM, ACSS2, CARHSP1, MEST, KLB, SRP9, ELOVL5, PCCA, ACADM, ATP5F1A, SLC4A4, LOX, LGR4, MCM3, MAPK3, ETFA, VGLL3, CD52, IRS1, FADS2, MDH2, PEX11A, DGAT1, AGPAT1, ACAT1, PC, CDK2AP1, AACS, OSBPL9, ECI2, PSMC4, ATF3, IL4R, SLC2A4, PDHA1, ALDH6A1, ITGB5, DNAJC13, OXSR1, THRSP, PKM, TMEM135, AQP7, PELP1, PNPLA3, FADS1
Column: pgen.1002959.s009.docx-0-Unnamed_0
Caption: an opposite regulation of AT gene expression between LCD and WMD phases (Figure 1, **Table S4**)  Genes with opposite regulation during low calorie diet and weight maintenance diet phases. A linear mixed effect model was run separately for men and women with time point (clinical investigation day, CID), weight at baseline and weight change as fixed effect. Centre and subject were entered as random effect. Diet was included as supplementary fixed effect in the model investigating genes during weight maintenance diet. The regressions equations tested without and with weight are displayed below: Y is the log2 expression value for gene i, in subject l, and centre k. The random term ε represents the random error that was assumed to be normally distributed. The Tukey HSD was used as post-hoc test. The Benjamini-Hochberg procedure was used to control for multiple testing. Only significant genes common to men and women and weight-independent genes were selected. *: Values refer to median mRNA level fold change from 311 subjects (107 men, 204 women).(DOCX)  Click here for additional data file

Genes (109): BAALC, RAC1, SLC4A4, IL10, ECHDC1, THBS4, SLC2A4, CDKN2C, AZGP1, ABHD5, INHBB, DGAT2, ACAD9, MECR, MEST, C3AR1, DNASE2, PHYH, IRS1, ADHFE1, MRC1, SLC19A3, PGK1, VEGFA, POP4, CTSZ, HSDL2, ECI1, FCGR2B, TLE5, LEP, PNPLA2, ACSL1, C1QC, CKB, ATP5F1A, CARHSP1, SH3BGRL, FCGRT, PDHA1, CLEC10A, HCAR2, MT1E, IDH1, MS4A6A, CDK2AP1, SFRP2, IGF1, RDH10, PCK1, GAPDH, ECHDC3, MS4A4A, ELOVL5, SIRT1, NDUFA9, C1QA, GYS1, ETFA, CST3, CD163, PECR, OXSR1, COX7C, LOXL1, NPAS3, AP2M1, RPN1, LDHA, CES1, PFKFB1, PRDX6, AGPAT1, C1QB, PGAM1, TCEAL8, CSTB, ETFDH, TMEM135, LOXL2, ACAT1, PGM1, NDUFB8, ITGB5, AQP7, TPST2, CYCS, PRKAR2B, GPD1L, ACOX1, EN2, LIPE, ENO1, PCCA, THRSP, ALDOB, SAA4, EHD4, TPI1, PWP1, UQCRC2, CD209, GATM, CCL19, ATOX1, CCND1, CD163L1, SCD, CSF1R
Column: pgen.1002959.s012.docx-0-Symbol
Caption: list of 158 genes. Sex specificity for 109 transcripts persisted during the dietary intervention (**Table S7**)  Sexual dimorphism of adipose tissue gene expression in 515 obese individuals. A linear mixed effect model was ran with gender as fixed and centre as random effect. The regression equation tested without and with fat mass (% of body weight) is displayed below:Y is the log2 expression value for gene i, in subject l, and centre k. The random term ε represents the random error that was assumed to be normally distributed. The Tukey HSD was used as post-hoc test. The Benjamini-Hochberg procedure was used to control for multiple testing. Only genes consistently significant among all phases of the dietary intervention were considered (see Figure S3). Bold indicates genes which sexual dimorphism is influenced by fat mass. *: Values refer to ratio of mean mRNA levels at baseline between 180 men and 335 women.(DOCX)  Click here for additional data file

Genes (16): CES1, CIDEA, BCAT1, AP2M1, LOXL2, LEP, LOX, PKM, ACTR3, CTSB, LDLR, PCK2, FADS1, INHBB, CCND1, CSTB
Column: pgen.1002959.s011.docx-0-Gene_Symbol
Caption: changes in mRNA levels of 16 genes differed between the two groups of women (**Table S6**)  Markers of weight loss and weight regain during the weight maintenance diet phase. *: Values refer to ratio of mean mRNA level fold change from CID2 to CID3 between 31 women who gained (Regain) and 29 who lost (Loss) at least 50% of the weight lost during calorie restriction. £: Values refer to median mRNA level fold change between CID2 and CID3 in 31 women who gained at least 50% of the weight lost during calorie restriction. §: Values refer to median mRNA level fold change between CID2 and CID3 in 29 women who continued to lose at least 50% of the weight lost during calorie restriction. A linear mixed effect model was ran separately for men and women with weight, CID and diet as fixed, and centre and subject as random effect. The regression equation tested is displayed below:CID3/CID2Expression is the log2 expression value for gene i, in subject l, and centre k. The random term ε represents the random error that was assumed to be normally distributed. The Tukey HSD was used as post-hoc test. The Benjamini-Hochberg procedure was used to control for multiple testing. CID1, CID2 and CID3 are, respectively, clinical investigation days at baseline, after the 8-week calorie restriction and after the 26-week weight maintenance diet.(DOCX)  Click here for additional data file

Genes (266): CDKN2C, GAPDH, CDK2AP1, NCEH1, LCP1, RAC1, PLAU, SPTAN1, NRIP1, PDHA1, PNPLA3, GIT2, EXOC1, PCK2, SLC2A4, GHR, ADH1A, LAPTM5, ADH1C, LPCAT1, FABP4, ITGB2, MEST, TWIST1, TSEN54, C1QC, ACAD9, FBP1, GPT, FASN, IL4R, ITGAM, PHYH, PRDX6, ALDOC, SH3BGRL, FADS2, FTH1, PEX11A, SAA4, AACS, IL10, CD52, ATP5F1A, ENO3, IFI30, SRP9, OXSR1, PECR, CD68, BCKDHB, TDRD7, CTSS, ETFA, EIF2B1, THBS4, CIDEC, SLC4A4, LDHA, DNASE2, LEP, C1QA, WDR1, CD53, CERS2, TPST2, HK1, PRKAR2B, ECI2, CLEC10A, ECHDC3, ACADM, LY86, CCL18, LPIN1, EN2, GUSB, PKIG, CD209, MYD88, VEGFA, PGM1, CD163L1, IRF5, GPD1L, LDLR, NUP62, DNAJC13, MSH6, CKB, TMEM135, DGAT2, CYYR1, ALDOB, MS4A4A, ROBO3, CARHSP1, CCN5, FCGRT, ENO1, PNPLA2, ACSL1, FSTL1, ACOX1, PC, MAOA, IRX1, ANG, NDUFB8, MNDA, SCD, EIF4A1, TUBA1A, MS4A7, GPT2, CD163, ALOX12, PELP1, EMILIN2, AZGP1, CST3, NDUFA9, IRS1, TCEAL8, ABHD5, LOX, UQCRC2, CTSC, PCCA, RPN1, PLA2G7, SLC35H1, UCN, C3AR1, MCM3, BTBD7, ECHDC1, KYNU, SFRP2, NOMO1, CTSB, ETFDH, ATF3, LILRA6, RPL6, CD74, HP, NEUROG3, ACSS2, NFKB2, LIPE, ATP10A, CSTB, AQP7, SNTB2, THRSP, MT1E, ACACB, PGK1, TXNDC5, CCR1, COX7C, HLA-A, MMP19, SIRT1, CES1, ACAT1, CTSZ, LGR4, KIT, TLE5, MS4A6A, FCGR2B, CD48, GYS1, RNH1, CIDEA, ITGB5, PKM, AQP1, ITGAX, E2F4, FADS1, RDH10, IL1RN, IDH1, MT1G, PFKM, CCL2, TFRC, RNF5, PWP1, PGAM1, C2, CCND1, CCL19, CD9, ATOX1, GATM, MRC1, HADH, LOXL1, LY96, AGPAT1, CFL1, TNRC6B, AK2, FCER1G, INHBB, BAALC, VGLL3, PSMC4, AP2M1, LIPA, EHD4, ARF3, MARCO, ARPC1A, ME1, CD14, SREBF1, IGF1, MDH2, LOXL2, FCGBP, SNCA, FUZ, PLAUR, MECR, BCAT1, SLC19A3, CCL3, ELOVL5, ADHFE1, TPI1, LILRB3, FN1, FGF2, ACTR3, SPP1, PCK1, CSF1R, ATP8A1, CTH, IL10RA, ALOX5, HSDL2, ECI1, HCAR2, DGAT1, HMOX1, SLC19A2, PFKFB1, ALDH6A1, C1QB, FTL, GBA1, IRS2, POP4, MMP9, TPM3, NPAS3, CYCS, MAPK3, SCARA5, OSBPL9
Column: pgen.1002959.s008.docx-0-Gene_Symbol
Caption: using a microfluidic qPCR device [8]. AT expression data from 271 genes of interest (**Table S3**)  Description of target genes. Cell marker column refers to the adipose tissue cell type.(DOCX)  Click here for additional data file

Genes (49): GPT, SPP1, C1QC, ATF3, ABHD5, CIDEA, CKB, VEGFA, IFI30, ECI1, IL10, IRS2, LIPA, ADHFE1, ECHDC3, ROBO3, MS4A6A, FN1, HADH, MARCO, LPIN1, CTH, CCL2, PCK2, NCEH1, ALDH6A1, FUZ, CD68, AZGP1, CCL3, ACACB, SLC19A2, IL1RN, C2, FCGBP, FASN, MS4A7, MRC1, CD163, C1QB, PLA2G7, SLC2A4, C1QA, HMOX1, CD9, CCL19, MMP19, TWIST1, GPD1L
Column: pgen.1002959.s014.docx-0-
Caption: women, 51 genes showed significant BMI dependency that persisted during the whole dietary intervention (**Table S9**)  Obesity-related genes in women along the dietary intervention. Values refer to ratio of mean mRNA level from highest and lowest BMI decile subjects in 204 women from group A. CID1, CID2 and CID3 are, respectively, clinical investigation days at baseline, after the 8-week calorie restriction and after the 26-week weight maintenance diet. A linear mixed effect model was run with BMI as fixed and centre as random effect at each time point. Diet was entered as supplementary fixed effect in the model investigating genes during weight maintenance diet. The regressions equations tested without and with change in BMI are displayed below: Y is the log2 expression value for gene i, in subject l, centre k and Diet d. The random term ε represents the random error that was assumed to be normally distributed. The Benjamini-Hochberg procedure was used to control for multiple testing.(DOCX)  Click here for additional data file

Paper: PMC3459935
